Paper: PMC9849126
Gene lists read by software from the paper's tables and supplementary files (Rummagene). Names were converted to human gene symbols, whatever the organism studied; row order is not kept.

Column: 41586_2022_Article_5473.nxml--Gene
Caption: association database (and largest recent relevant GWAS) for genome-wide significant (P < 5 × **1**)  A total of 30 previously unreported associations identified in a GWAS of 15 selected, previously extensively studied phenotypesTNRC18ATP5ETARDBP (ANGPTL7)(MYH14)(IL4R)RPL3L (RPL3L)FLJ21408 (IL4R)MFGE8RPL3LTNRC1WDR13CTNNA3SCT(RFX6)IL22USP54 (SYNPO2L)CFICNTNAP2SNORA40SERPINB8 (SERPINB7)SPATS2DYNC1I1TTLL1 (BIK)SFRP4PAMNOTCH2
Genes (16): CTNNA3, IL22, ATP5F1E, TNRC18, MFGE8, NOTCH2, CFI, DYNC1I1, PAM, RPL3L, CNTNAP2, SCT, SFRP4, ZNF384, SPATS2, WDR13

Column: 41586_2022_5473_MOESM4_ESM.xlsx-Supplementary_Table_8-Unnamed_5
Caption: Anatomical Chemical Therapeutic (ACT)) from one or more nationwide health registers (Extended Data Fig. **1**)  Supplementary Tables 1–12 and table legends
Genes (172): MST1, IL23R, SLC22A1, SIX6, WDR13, ADCY5, VAMP8, ANK1, EPHA3, ST6GAL1, ERAP1, SSPN, SMAD3, TSLP, UBE3C, PAM, GAS7, RUNX3, PTGFRN, SH3PXD2A, KCND3, USP54, ANXA6, ANO7, CAV2, PPFIA4, WDR36, ARAP1, CFI, EHBP1, RREB1, SLC30A8, IL10, CTNNA3, CASZ1, HOXB13, COL4A2, GPSM1, ARMS2, ATXN2, SPATS2, HNF1A, UNC5C, ZC3H11B, IRF5, CAV1, ORAI2, CCR6, MTNR1B, EIF5A2, SFRP4, FLG, SCN5A, UBAC2, MYOC, YKT6, HNF1B, ZNF365, GRN, CTRB2, IL18RAP, BACH2, GAL3ST2, EEFSEC, PPARG, SKIL, OVOL1, KCNJ11, ANKRD55, PRR5L, MACF1, RPL3L, P4HA2, HCN4, LPA, TTLL1, PLPP3, MRAS, TTN, MAP2K7, NEURL1, JAZF1, VPS13C, RORC, NOS2, TERT, APOBEC3A, NOS3, SPINT2, SCT, ATXN1, ZFP36L2, IKZF4, ZNF652, RMC1, THADA, CCND2, TRAF3IP2, AOC1, LSP1, RMI2, GMEB2, JPH2, TH, IGF2BP2, TARDBP, SUGP1, KLK3, KCNJ5, TBX5, GSDMB, TCF7L2, TCF21, TNRC18, CDKAL1, ZZEF1, UBE2E2, SLC9A4, LOXL1, NEK10, CNTNAP2, SPDL1, GLIS3, INS, MFGE8, AGAP5, KRT8, CHEK2, FAM185A, KCNN3, C3, AFAP1, PTPN22, TCF4, ASTN2, IL22, PALB2, TYK2, FGFR2, SERPINB8, TOMM40, ACSL1, APOC1, SMARCA4, REL, PHACTR1, FTO, WFS1, PITX2, GPR35, ZNRF3, IKZF3, CMIP, IL13, VEGFA, RTEL1, NRXN3, CAND2, DYNC1I1, ANAPC4, PCSK9, KCNQ1, CEP68, FERMT2, ATP5F1E, APOE, NOTCH2, IL33, ZFHX3, LMX1B, CFH, JAK2

Column: 41586_2022_5473_MOESM4_ESM.xlsx-Supplementary_Table_8-Unnamed_21
Caption: Anatomical Chemical Therapeutic (ACT)) from one or more nationwide health registers (Extended Data Fig. **1**)  Supplementary Tables 1–12 and table legends
Genes (54): APOE, BIK, SPDL1, SERPINB7, WFS1, NPC1, TRAF3IP2, RPL3L, AGAP5, KLK3, PPIP5K2, FLG, SIX6, HOXB13, ANAPC4, C3, ANO7, ANGPTL7, CFH, ADAMTS7, TYK2, LMTK2, PALB2, LSP1, PTPN22, IL23R, MYH14, NTMT2, GSDMB, BCL2L11, MYOC, INS, PPARG, SH2B3, SLC2A2, NEK10, ARMS2, EPHA3, SLC30A8, CHEK2, PCSK9, SYNPO2L, CCDC170, SCN5A, KCNU1, HNF1A, MST1, ZFP36L2, IL13, RFX6, CAND2, MFGE8, KCNJ11, IL4R

Column: 41586_2022_5473_MOESM4_ESM.xlsx-Supplementary_Table_9-Unnamed_7
Caption: Anatomical Chemical Therapeutic (ACT)) from one or more nationwide health registers (Extended Data Fig. **1**)  Supplementary Tables 1–12 and table legends
Genes (1009): IL2RA, SLC22A3, NPHS1, COL26A1, SLC2A12, MIA3, NAPB, GPSM1, RNF144A, COLGALT2, XCL2, TNRC18, NECTIN2, ZNF584, GAS7, WWP2, COG6, NME9, CCDC88C, XPA, GRIN2B, SDK1, WNT2B, TNS1, MCM6, HS6ST3, RPL14, PDZD2, BNC2, UGT1A10, NOS1, CALD1, SORCS2, PTPRK, KCTD8, DGKZ, MAGI3, FAT3, TCF4, EXOC2, ARRDC1, AOAH, ADAM23, ORAI2, ZNF480, COA4, DMD, AGR3, PIEZO1, PPARGC1A, RFTN2, GALNT8, AHNAK, LRFN2, AMPH, COL4A3, NCBP3, PC, TENM1, AOC1, KCND3, ECRG4, CDK5RAP2, PCSK9, NPHP3, SORCS3, FAM227B, TOR3A, PIK3C2B, TMCO1, FUT6, OR5M10, IGFL4, CEP112, ABO, STK32C, IMMP2L, VPS45, KBTBD12, TMED4, CHEK2, COLQ, TCF25, CFH, DOLPP1, RTKN2, MYO1D, TMTC1, DNAH12, TNS2, ZNF385D, LVRN, SNAP47, TBX1, TBL1X, ASXL1, LSP1, APOLD1, TNFRSF6B, PHTF1, SETD2, CDH23, F11, PTX4, RGL3, BUD13, RGS14, OSBPL3, IFT80, CDHR3, ZFPM1, ELMO1, ZNF652, KLF2, TGFB2, SERPINA1, DNAH6, TCF7L2, NFATC2, TM4SF4, DDX59, GAL3ST2, ATP2B4, CTRB2, TLR3, ADH1C, CD40, TSPAN16, RBM17, PPP2R2B, RGS22, ITCH, GABRG1, MSX1, MGLL, C20orf203, RBFOX1, APOF, TERT, ARHGEF28, SLC37A1, CRYBA2, STAU2, DAOA, NKAIN2, OSBPL11, RHBDL2, MECP2, AGAP5, CFAP97D1, SRGAP2, CHN2, CEMIP2, P4HA2, MTHFR, SLC9A4, TCEA2, ANAPC4, IL18R1, SIK3, XPO5, C16orf95, TSHR, NT5C2, TRIOBP, DBH, LRP1B, SYTL5, BCL7C, KCNQ1, CTRC, AGMO, BAZ2A, IL4, CCBE1, TMEM135, SYNE2, CCDC125, MUC5B, SPTBN1, UNC79, ACTRT3, CCDC88B, CNTN4, TACC3, VDAC3, SMYD2, SPINT2, PRELID2, CCDC159, ZNF653, TBX2, PUS10, CAND2, SYN2, PNPT1, STMN3, HYKK, WNT16, EIF5A2, RNF144B, IL18RAP, SGPP2, HAUS8, PDE3A, POLD3, LOXL1, OLA1, SLC25A37, ABCA8, FES, C1QTNF6, NDC1, ITGA4, TGM3, TOMM40, ADCY5, MAD1L1, COG5, CKAP5, ZFR2, COL8A1, SCN5A, CHST3, FRMD7, PDCD1LG2, SDC1, OPCML, ROR1, ST6GAL1, KCNJ11, POU6F2, CD63, PSMA4, FGG, SH3PXD2A, NLGN4X, LOXL2, BDH1, EDNRA, KIAA1217, SYBU, ABCB11, SFMBT1, MTARC1, SALL1, CPNE7, TMCC1, RAB40A, CACNA1A, STAG1, UGT2A1, APOB, CSMD1, APOBEC3A, PHF21B, LRRC4C, ABCG2, AMBRA1, IL22, FXR1, WFS1, UQCC1, LSAMP, ADAMTSL1, TTN, SLCO4A1, TTC22, ATXN2, PEX26, NEK7, TG, NFIA, GLE1, LRBA, UBN2, GAS2L2, HNF4G, GMEB2, CDH13, MAP2K7, TMEM132D, FUT2, NPC1L1, VWF, PXK, SPATA22, C11orf65, CTNNA3, NFATC3, SMARCC2, COL4A4, TMEM161A, ZNF217, COL9A1, LTBR, IDUA, SLBP, BMPER, TNRC6B, PLTP, ZBTB10, PTPRT, SLC35F3, JAK2, MET, OSBPL9, ANKMY1, DOK7, DEPTOR, MIDN, PXN, ANKRD33B, CRHR1, MAU2, RPL3L, SLC27A5, ZNF408, SLC24A2, RALY, EXO1, CIMAP1D, MTNR1B, ARNT, AXIN1, SKI, WIPF1, FOXP1, ACACA, GSDMB, BET1L, ADAM15, EMID1, NEURL1, DACH1, SMIM12, ZC3HC1, ADAMTS19, PRKCE, PPP5C, KLK3, ZPR1, PRG3, PZP, CHRNA5, ATXN7L1, HIVEP1, USP8, ANO3, CDH12, IMPG2, KAZN, VEZT, ANGPTL7, GDF7, SUGP1, GDF5, AIRE, DMRTC2, WNT7B, BSN, GDPD1, SCN4A, PLCE1, FBXL13, SYNE1, ZNRF3, EIF4E, TSLP, ANXA6, GAPDHS, KLHL22, GPR35, EDEM2, UNC5D, TTC28, EYS, LIMCH1, FLII, FLG, FBLN7, FRK, FOXK1, COL27A1, TRAPPC9, ARID3A, DIAPH3, AMMECR1, SKAP1, ICE1, UBXN2B, ESR1, NPNT, LAG3, CHODL, ELP1, IFT74, ZNF286A, PRDM11, ORMDL3, SCT, CELSR2, C3, ESRRG, ARAP1, KCNJ5, DARS2, PEX14, LAMA5, RADIL, ST8SIA5, ARHGAP42, MFAP3L, BMP1, LHX9, F2, IL33R, MAML3, NKD1, NBEA, ZBTB46, PPP1R1C, TSPAN15, NAF1, PRKAR1B, ABHD17C, MAGEC3, SLC27A6, RPH3AL, OPHN1, DBNDD1, SOX5, SIPA1L1, TMEM259, HNF4A, TUFT1, CTNNA1, FADS2, INSR, ATM, MROH9, MROH1, TPD52L1, PTPRD, PRKG1, GRIK3, ICAM2, ELN, TNN, LDLRAD4, CRB1, HDAC9, LRPPRC, KLRG1, DDX6, SLC10A2, KATNIP, TUBA1C, RORC, DISP2, ITPK1, SERPINA6, PNPLA2, CCDC170, SLC19A2, LMTK1, TLL2, HBQ1, NBPF12, IRF4, AFAP1, RABGAP1, EPDR1, CREB3L1, PABPC1L, AMPD3, PNPLA3, ZNF365, CACHD1, HNRNPM, LRRK1, P3H2, TFDP2, FER, CHRM3, FBN2, HNF1B, FAM185A, NFATC1, DCC, VTI1A, SPINK1, DGKD, OR1S2, OSBPL6, NOD2, NALF1, FSTL5, SUPT3H, EPHB1, TBX5, CERKL, SLC2A9, MYO1B, SLC5A5, PLXNC1, APOL2, PPARG, ATP5F1E, SGCD, PODNL1, ZDHHC14, KCTD10, CDH4, SOCS1, GIPR, PRKX, CAPZB, MVB12B, TRPA1, DLGAP2, ABCG5, ANO7, MFGE8, LPP, COL4A2, CNTNAP2, CYFIP1, KANK1, REXO1, CCR6, THADA, FAT4, SLC44A2, RBFOX3, SLC1A4, BACH1, KCNJ15, RSPH14, FHIT, PDILT, LSM12, PRC1, MAGI2, REL, MKRN2, KLK2, ZAP70, ERBB4, PITX2, IL13, SLC6A12, ADAM7, KLHL1, WNT5B, KLRD1, HOXC4, GUCY1A1, MARCHF8, SNTA1, CLCN1, NBAS, TXNL4B, GNAL, NBPF26, STN1, USP54, IL33, SLC51A, ZNF319, DGLUCY, NIPAL1, S100A11, ANKRD55, DMAC2, NEUROD4, ITGB6, CCDC33, HOXB13, FAM178B, NUDC, MYO5B, BCKDHB, PRR5L, RSPO3, ETV6, EML1, MGAT5B, GNAI1, RAPGEF4, MAPKAP1, VCF1, APLF, SPDL1, INPP1, ZNF804A, NUAK2, GPR32, KCNS3, CSF2RB, CRP, DOCK7, IL10, ACSM2B, CACNA2D3, TGFA, PRDM16, MVK, SELPLG, FHL5, PRCC, SLC22A1, CLIC4, STK24, OR10G2, CYP2S1, FN1, ZNF136, WNT9B, PHACTR1, RAB31, RYR3, RREB1, ABHD2, SRPX, HSPA4, TEAD4, CACNB2, USP24, NFIX, KCNK3, ZZEF1, SKIL, MC1R, CCND2, ANXA11, OR4A47, PYCR3, ARID2, DEF8, TPRX2, MYOC, CLEC16A, ARID5B, PLEKHM3, SERPINA2, SMAD3, CSMD3, PRKCSH, SKOR2, DNMT1, TOB1, LMOD1, GLYATL2, VEGFA, FMNL2, CKB, WNT4, INPP5B, GRIP1, PDE10A, NEK6, SETDB1, ZNF831, OTOGL, RSPH6A, OCA2, TENM2, SF3A3, SSR1, CYB5R2, ATP2B3, ICA1L, IL5RA, CLDN11, GNA12, PFDN1, HMGN1, HTRA1, SLC12A8, RIMS4, TUBA8, TRAF3IP2, GLIS3, PKD2L2, CAV1, VPS13C, EPHA3, PDHX, HMCN2, WDR36, TGFBR3, GLTPD2, CTBP2, APOE, ENOSF1, NRG1, CHMP1A, SLC45A2, PSCA, KCND2, LRP1, OVOL1, GNG7, MPPE1, CACNA1I, HNF1A, SPATA13, DIP2A, PAX8, COL2A1, LRRC43, ZNF385B, PHF20L1, TIAM2, WT1, CETP, NDRG1, JAZF1, LPA, FGF5, MORC4, SLC8A2, PPP2R5E, KDR, GNG4, DAGLB, EBAG9, CASZ1, CASP8, NOTCH2, C8orf34, NOVA2, PKP4, UBAC2, CLPTM1L, MMP11, CPSF2, PPFIBP1, ARHGAP15, KDM2A, BMPR2, VPS50, ZEB2, SUOX, AUTS2, RAD51B, ZFHX3, TYK2, FUT9, CALN1, SRGAP3, SH2B3, TYR, CAMK2B, CAMK1D, METTL13, SMG6, PLEKHO2, DUXA, KCNN3, PLCD1, PNPLA7, MFN1, PLEKHG1, UPF3A, MYH14, RIMBP2, BICC1, NINJ2, RUVBL1, RNF19A, ADGRB3, GPHN, SENP6, GABRG3, HSF5, MEPE, CADM1, SERPINF2, HDAC7, PPP2R3A, TACC2, IGF2BP2, RNF213, FMN1, ASTN2, ARMCX4, TFAP2A, ERC2, EFEMP1, RASA2, MST1, CPNE4, EBF2, PLEKHG5, DAB2IP, LMAN1L, DOT1L, APOC1, GSE1, FGFR3, MEIOSIN, GFPT1, PALM2AKAP2, NHSL1, KIAA0586, ANO4, PPP3R1, KRT5, SLC30A8, GPR158, MAP2K3, TMEM45B, SFRP4, VAV3, ELOF1, RNF43, UBE2U, FGD5, ABCA1, CFDP1, ABCG8, ITPR1, UGT1A6, RMI2, TTC12, NCOA7, TPO, HSCB, ATXN1, SULT1E1, SLC24A3, IRF5, TLR10, MSN, TYMS, PCYT1A, ZNF418, LTBP3, SHISA6, MYLIP, CEP89, BSG, TLN1, GCKR, FBLN1, CEP131, ZDHHC11, RTEL1, ARMS2, ANKRD66, SIMC1, AKT2, PTPN22, TEX11, SNX17, DIP2B, NOS3, PLPP3, PLCG2, FOXO1, GLP1R, RIPPLY1, NEK10, EPS15, SERPINB8, ADAMTS8, RELN, FGFR2, FGD6, ALDH16A1, HCN4, STAT4, TSPAN18, STATH, CLCN6, KLC1, TIGD7, PCSK7, ATP13A2, ZNF208, ADGRF5, MGAT4A, RASIP1, FTO, ENOX1, CDKAL1, POLD1, GUCY1B1, PAM, WDFY2, TNFRSF13B, RGS12, HLX, TFPI, HOXD1, CXCL13, CLN3, CMYA5, MYO6, VAX1, PROCR, TSPAN8, POU2AF3, PDE9A, USP34, F5, TP53, ETV1, TAF1, ARHGAP6, THBS3, COL11A1, LOX, NGF, NOS2, BACH2, EBF1, LDLRAP1, FAM117B, INS, EIF3E, APOA5, ARID1A, CHRNA3, STX8, LIN28B, JPH1, ANK2, ZDHHC8, LNX1, EMCN, MOB3B, SLC35H1, L3MBTL4, STAT1, SMCO4, GPR150, CPE, LHX2, SLX4IP, MTRFR, SSPN, TH, GREB1, PPFIA4, NRXN1, HMGCR, BCL2L11, KIFC3, HEATR3, ERN2, ZNF800, SBF2, HHIPL1, YKT6, TRAPPC10, SPIRE2, FGF7, KRT8, PPM1D, RFX6, SMAD7, ZFP36L2, GJD3, MSH3, STARD13, LRRC63, CUX2, SMARCA4, SYMPK, RFC1, IFIH1, TTC27, COL7A1, STAB2, GRN, BAG3, IL23R, PALB2, FAM177B, JPH2, LDLR, CYP2W1, PXYLP1, EHBP1, CHRNA4, TTC39B, FDX2, DENND1A, DYSF, PDE8B, CAMK4, MORF4L1, STX7, VCAM1, SPSB4, CASP7, BCL11A, BCAS3, NAV3, RAB3GAP1, ENPP7, LMX1B, CARF, EEFSEC, WWOX, GJA3

Column: 41586_2022_5473_MOESM4_ESM.xlsx-Supplementary_Table_9-Unnamed_23
Caption: Anatomical Chemical Therapeutic (ACT)) from one or more nationwide health registers (Extended Data Fig. **1**)  Supplementary Tables 1–12 and table legends
Genes (207): FGA, JAK2, TSEN15, SLC35H1, CARF, NPHS1, LAG3, MTNR1B, ABCG5, SMG6, SCN4A, ANGPTL7, SLC22A4, RPL3L, NBPF12, XPA, CD63, NOD2, ABCG8, TRIOBP, TUBA1C, PLTP, PKHD1L1, LRBA, MST1, GAPVD1, CIMAP1A, NCF2, CYP2W1, CFH, INS, PNPLA2, CTU2, TTC22, CREB3L1, KIAA0586, WNT10A, TMEM119, PPIP5K2, F5, DAGLB, PALB2, ZC3HC1, TGM3, GPSM1, PROCR, DBH, IDUA, FES, PLCD1, KRT5, WFS1, ZAP70, DMAC2, PLCE1, ALDH16A1, KLK3, EXO1, MYH7B, BSN, CDH23, EYS, ADAM15, REXO2, CTRC, LRRC34, CTLA4, OR4A47, SYN2, MYOC, PCCB, IRF5, SPINK1, INPP5B, FGF5, SRPX, PTPN22, UQCC1, FBXL19, SCN5A, SERPINF2, CLCN1, GPC1, RGL3, LRRK1, RNF43, KISS1R, CASP7, GREB1, MYZAP, PSMB7, HOXB13, GJD3, DSC1, CARMIL2, NTMT2, FAM177B, BCL2L11, PCSK9, APOB, PCNT, MYH14, MARCHF8, TNFRSF13B, TTN, EPHA3, SYNPO2L, MTMR8, TLR3, NBEAL1, COLGALT2, GPR35, UGT1A4, MYL10, APOE, ATM, UBE3B, OTOGL, C1QTNF6, GCKR, SULT1A2, SH2B3, IL13, ECRG4, RFX6, OCA2, ANO7, CLCN6, ELN, AGAP5, SLC30A8, SMARCC2, FLG, PNPLA3, IL33R, HTT, IFIH1, AKT2, MEPE, NEK10, HNF1A, TG, CNGB1, GAS2L2, PRKCSH, SERPINB7, OR4C6, LPA, CAND2, SLC44A2, CHEK2, PPP1R26, FHL5, SBNO1, UGT1A6, LOXL1, GSDMB, AIRE, ZFP36L2, HHIPL1, ARNT, CEP89, CCDC125, TNFAIP3, KCNJ11, IL23R, CCDC170, FUT2, IL4R, UNC13B, ADAMTS7, TYR, CDHR3, TRAF3IP2, SBF2, PPARG, STAB2, MFGE8, NBPF26, ZNF800, LDLR, C3, TYK2, SIX6, C17orf58, MC1R, MAP2K3, CDCA2, CERKL, HNF4A, MEIOSIN, TERT, BAG3, SECISBP2L, THBS3, F2, TMEM87B, CEP131, TMEM170A, KCNU1, CYB5R2, SLC2A2, ARMS2, SPDL1, ABCG2, FLII, TM6SF2

Column: 41586_2022_5473_MOESM4_ESM.xlsx-Supplementary_Table_10-Unnamed_7
Caption: Anatomical Chemical Therapeutic (ACT)) from one or more nationwide health registers (Extended Data Fig. **1**)  Supplementary Tables 1–12 and table legends
Genes (934): TGFBR3, RBM17, SLCO4A1, C16orf95, IMPG2, CDH4, MTRFR, SLC35F3, NOS1, KCNQ1, ZZEF1, AKT2, EBF2, SLC6A12, MPPE1, STATH, ZFP36L2, SBF2, NALF1, SLC5A5, LHX2, COL7A1, ZNF385B, KLHL22, KRT5, PRKCE, FUT2, OR10G2, SMYD2, KDM2A, ZNF208, ZNF319, TNFRSF13B, PTPRD, SH2B3, ZNF584, COL4A3, PLTP, EEFSEC, CACHD1, FDX2, RBFOX3, PPARGC1A, BACH2, PLCE1, JPH2, CDH12, TERT, TMTC1, TBL1X, TCF7L2, CYB5R2, MGAT4A, FOXP1, FMN1, ENOSF1, BACH1, MCM6, ANXA11, ARNT, SGCD, HS6ST3, SETD2, OTOGL, MVK, TRAF3IP2, PTPRK, TRIOBP, HMGN1, ELP1, CEP131, LOX, P3H2, CALN1, CHST3, SKOR2, PLEKHO2, COLGALT2, RHBDL2, ABO, FER, ITGA4, RSPH14, LRPPRC, AFAP1, PDZD2, MYLIP, NCBP3, AIRE, SELPLG, MAPKAP1, ECRG4, CRP, GPR158, GAPDHS, TRAPPC10, HSCB, SKI, PSCA, EHBP1, SLC24A3, ZBTB10, PODNL1, NGF, SFRP4, COL4A4, GAL3ST2, RTEL1, NOS3, GDF7, NDC1, ERBB4, CACNA2D3, C20orf203, RIMS4, PRDM16, LDLR, MFAP3L, ETV1, TENM2, SFMBT1, CUX2, RAB31, C3, CPNE4, CTNNA3, KCND2, MST1, OCA2, GJA3, TMCO1, IL18R1, VPS13C, SSPN, NFIA, AHNAK, PPP1R1C, JPH1, GLTPD2, LRRC4C, BSG, TRPA1, MAP2K3, GALNT8, WNT7B, IL18RAP, TIAM2, KIFC3, ACACA, PTX4, SLC22A3, CLDN11, CSMD1, SPSB4, OPCML, SLC25A37, KLC1, PXYLP1, MORC4, GJD3, PFDN1, TMEM259, PTPRT, PEX14, POU6F2, KCNJ11, PPARG, ST8SIA5, PNPLA2, DMD, ABHD17C, FAM178B, HNRNPM, UBN2, ZEB2, ESRRG, DEF8, PYCR3, GLE1, ZFR2, IRF4, MAML3, ZNF286A, PABPC1L, VEZT, EFEMP1, LRRC63, MORF4L1, PHF20L1, ZNF800, BAG3, BMPR2, ADAMTS19, REL, TXNL4B, JAZF1, GPHN, NRG1, TYR, FRMD7, ZNF831, INPP1, OSBPL6, MYO1B, RAB3GAP1, LIMCH1, TNRC6B, VAV3, BDH1, FUT6, VAX1, GRIN2B, OR4A47, SPIRE2, COL9A1, CADM1, APOF, FAT3, GPR150, RAB40A, STAU2, CDKAL1, MAGEC3, COL4A2, ADAMTS8, LNX1, PPFIBP1, PKP4, ZDHHC11, ATP2B3, SOX5, DNMT1, SMAD7, FBXL13, ARHGAP6, STAT1, SUOX, LOXL2, MGAT5B, CD40, DGLUCY, UGT2A1, GDF5, KLRD1, EBF1, TRAPPC9, HMCN2, ANKRD66, LOXL1, NFIX, ROR1, SYN2, ETV6, SUGP1, SH3PXD2A, SALL1, SPINT2, GNAL, CELSR2, APOB, SRGAP2, FOXO1, PIK3C2B, SIPA1L1, NME9, RIMBP2, RNF19A, CSMD3, TH, KATNIP, NHSL1, DNAH6, STX8, LTBR, GCKR, EXOC2, SMARCA4, UNC5D, MTARC1, GABRG3, ITPK1, FHIT, KCNN3, NEK7, KANK1, DACH1, WNT2B, IFIH1, CYP2S1, ZDHHC8, RYR3, CPE, RREB1, FAM177B, IRF5, ANO4, COA4, IDUA, HDAC9, CAV1, NOTCH2, CPNE7, BAZ2A, TLR3, DCC, PRKG1, TAF1, HOXB13, KIAA1217, CYP2W1, DIAPH3, DGKZ, ARMS2, SERPINB8, CRHR1, SMCO4, SNTA1, NBPF12, SMIM12, CNTNAP2, ARID1A, IMMP2L, VEGFA, TTC12, CMYA5, ANO7, RSPO3, APOLD1, NAPB, STK32C, ZFHX3, TP53, FAT4, TM4SF4, CCND2, SENP6, TUBA8, RNF213, WWOX, AUTS2, COLQ, CAMK2B, NRXN1, WFS1, LTBP3, HMGCR, CHN2, CLN3, OR1S2, SMAD3, PRDM11, CHODL, P4HA2, TACC2, APOL2, SLC35H1, FBN2, PDILT, MIDN, KAZN, DBH, MMP11, ABHD2, ARID2, KLF2, ANXA6, SLC51A, SCT, NAF1, AOC1, CERKL, EXO1, PCSK9, KCNS3, TTC27, SIK3, GPSM1, CCDC33, LSAMP, MET, STAB2, PRCC, ZNF804A, ICAM2, SYMPK, ABCG8, HSPA4, TMEM135, MSN, FMNL2, BCL11A, RNF144B, ADCY5, FGD5, NEURL1, ADH1C, HNF1B, IL5RA, PAM, WNT16, STAT4, SULT1E1, TMEM132D, XPA, LMOD1, CASP7, COL2A1, KCNJ5, ACTRT3, RNF43, PPP2R5E, TSPAN15, BMPER, HLX, CCDC88B, DDX6, C1QTNF6, GAS7, ASTN2, SERPINA6, PDE3A, FXR1, IL4, LAMA5, MAD1L1, IL13, ADAM7, MYO5B, DGKD, MFN1, IL23R, TNS2, NINJ2, COL8A1, TACC3, APOE, PDE10A, ZNF408, RADIL, AMMECR1, CSF2RB, TGFB2, ATP5F1E, LRBA, MEPE, STN1, YKT6, BET1L, GSDMB, BMP1, PPFIA4, USP54, ATP13A2, SORCS2, ZPR1, CEMIP2, PPP2R2B, ATXN7L1, ARHGEF28, FBLN7, SCN5A, SLC8A2, ARID3A, JAK2, CD63, KIAA0586, NLGN4X, SLC24A2, SLC27A6, STK24, AGAP5, CHEK2, SPATA13, BCKDHB, HAUS8, GPR32, CALD1, DOT1L, SPTBN1, GABRG1, APOBEC3A, USP8, GUCY1A1, FAM227B, TFAP2A, KCND3, SERPINF2, VTI1A, HHIPL1, LRFN2, SLC22A1, FSTL5, NT5C2, SPDL1, FLII, NPHP3, SLC2A9, NFATC1, FADS2, VCF1, OLA1, LRP1, CRYBA2, GNG7, PDCD1LG2, KCNK3, IL22, CTBP2, PNPT1, ZNF418, CDHR3, FES, BICC1, GAS2L2, PRKCSH, NPHS1, AGR3, IGFL4, WDR36, SNAP47, RFTN2, HOXC4, PC, EIF4E, PIEZO1, STAG1, PXN, EPS15, MGLL, PRR5L, THBS3, CETP, PLEKHM3, PRC1, NEK6, DAGLB, EBAG9, SLC2A12, F11, EPDR1, PLEKHG5, MC1R, ICE1, CEP112, CDH23, AMPH, ZFPM1, CASZ1, PPM1D, DDX59, LHX9, XCL2, MKRN2, NIPAL1, PROCR, CCBE1, LIN28B, CACNB2, CHMP1A, CCDC88C, AMPD3, ARAP1, PDE8B, DENND1A, KLRG1, CTRB2, APLF, IFT80, VPS50, ABCA1, ITGB6, NBAS, LMX1B, TIGD7, WWP2, RNF144A, ZAP70, ANKRD33B, RORC, HOXD1, CFH, REXO1, CAND2, EDEM2, DIP2B, RELN, CLIC4, DOLPP1, NBPF26, SMG6, SYBU, PALB2, RPH3AL, CDK5RAP2, CPSF2, RAPGEF4, SSR1, INS, SYNE1, POU2AF3, ZNF653, LRRK1, GNA12, TEX11, ANO3, ANK2, BCAS3, RFX6, DOK7, CXCL13, WNT4, PCYT1A, LPP, PNPLA3, MAP2K7, CACNA1I, TSPAN8, AXIN1, PLCD1, ZC3HC1, CIMAP1D, CAPZB, LAG3, KRT8, EPHA3, ICA1L, OVOL1, HIVEP1, TSHR, SPATA22, ZNF217, CLCN1, CASP8, CKB, TFDP2, RSPH6A, CAMK4, MYO1D, ITPR1, UGT1A6, DAB2IP, SRGAP3, DUXA, ARHGAP15, INPP5B, TGFA, PLEKHG1, RALY, GREB1, LPA, PTPN22, ABCB11, CHRM3, TNRC18, SKIL, LRRC43, PRELID2, MVB12B, PEX26, ADAM23, SLC10A2, TOMM40, TSPAN16, NBEA, INSR, NKD1, NPC1L1, ADAM15, NEUROD4, CRB1, TBX5, RPL3L, MYH14, XPO5, CDH13, TCF25, FUT9, STX7, ENOX1, UPF3A, TGM3, GMEB2, DOCK7, DISP2, CHRNA4, EMCN, RABGAP1, NKAIN2, ELN, MUC5B, WNT9B, TYK2, VPS45, DYSF, GNG4, SLC12A8, PRKAR1B, THADA, TPRX2, AMBRA1, COL27A1, CCDC125, TLR10, CHRNA3, ADGRF5, FAM185A, RBFOX1, GUCY1B1, ELOF1, C8orf34, TEAD4, TNS1, SRPX, CTRC, SERPINA1, PPP5C, ENPP7, SLC45A2, RASA2, LMAN1L, PLPP3, ST6GAL1, COG5, NOS2, DEPTOR, SIMC1, GNAI1, FGFR2, RMI2, ABCG2, SLC9A4, DARS2, CYFIP1, NFATC3, PRKX, TCF4, TTC39B, UNC79, PDHX, IL10, ZNRF3, TMEM161A, SLC27A5, HCN4, PHACTR1, IL2RA, SDK1, OSBPL3, CCR6, VWF, FLG, RTKN2, GLIS3, BCL7C, COL26A1, IFT74, DMAC2, CLPTM1L, VDAC3, GRIK3, METTL13, SLC37A1, KCNJ15, OSBPL11, SGPP2, HDAC7, ARRDC1, FGG, UBE2U, KCTD8, DLGAP2, TUBA1C, TUFT1, TMEM45B, SDC1, SORCS3, ADAMTSL1, CEP89, ERC2, SLX4IP, KLHL1, EMID1, ARID5B, ANAPC4, CLEC16A, STARD13, FTO, ATM, EYS, CFAP97D1, FGFR3, PNPLA7, USP34, L3MBTL4, NCOA7, CFDP1, IGF2BP2, RAD51B, PZP, CCDC159, GRN, FBLN1, POLD3, ORAI2, DAOA, TTN, RGS22, ZNF136, TPD52L1, TBX1, WDFY2, PALM2AKAP2, MARCHF8, CNTN4, MEIOSIN, PDE9A, GRIP1, RPL14, MAGI2, ADGRB3, MAGI3, RFC1, LDLRAP1, TSPAN18, SYNE2, CAMK1D, ABCG5, TLL2, SLC1A4, TTC22, TOR3A, PAX8, MTNR1B, LMTK1, ZNF385D, PITX2, PHF21B, NOVA2, TG, RUVBL1, NEK10, MSX1, CLCN6, COL11A1, LRP1B, RGS14, PLXNC1, GDPD1, LSP1, PXK, VCAM1, ASXL1, EIF5A2, MYO6, WNT5B, F5, SHISA6, ATXN1, TFPI, ZNF480, GPR35, LVRN, ATP2B4, CCDC170, GIPR, AOAH, PPP2R3A, UBAC2, TMED4, MOB3B, ANKRD55, PPP3R1, TSLP, FOXK1, TCEA2, MROH1, FRK, HNF1A, KBTBD12, CACNA1A, FN1, NFATC2, TOB1, ABCA8, RGS12, AGMO, COG6, GSE1, TPO, MSH3, ZBTB46, OPHN1, PLCG2, NAV3, DNAH12, TENM1, ANKMY1, MFGE8, LSM12, SLC30A8, RGL3, ALDH16A1, C11orf65, ARHGAP42, HNF4G, ESR1, SOCS1, FHL5, DIP2A, HNF4A, ZNF365, MAU2, TNN, NDRG1, ZDHHC14, NUAK2, NPNT, FAM117B, SUPT3H, TLN1, LDLRAD4, EPHB1, SLC44A2, ACSM2B, KLK2, MECP2, TTC28, GLP1R, TYMS, ELMO1, TBX2, CTNNA1, NOD2, EIF3E

Column: 41586_2022_5473_MOESM4_ESM.xlsx-Supplementary_Table_10-Unnamed_17
Caption: Anatomical Chemical Therapeutic (ACT)) from one or more nationwide health registers (Extended Data Fig. **1**)  Supplementary Tables 1–12 and table legends
Genes (171): KISS1R, MEPE, SLC2A2, TUBA1C, TLR3, C3, ANO7, FLII, OCA2, TNFAIP3, UGT1A4, PKHD1L1, KLK3, DSC1, CD63, SLC44A2, FES, REXO2, SLC30A8, DMAC2, EXO1, ABCG5, CARF, BCL2L11, EPHA3, HOXB13, C1QTNF6, MC1R, UNC13B, PNPLA2, ECRG4, CYP2W1, CNGB1, SPDL1, CCDC125, SPINK1, CTRC, TSEN15, TG, RGL3, ARMS2, CLCN1, EYS, BAG3, CHEK2, GAS2L2, HNF4A, SULT1A2, KIAA0586, MEIOSIN, IDUA, LDLR, CARMIL2, HTT, PCNT, CFH, TM6SF2, FHL5, NPHS1, TTN, FBXL19, TMEM119, SLC35H1, GJD3, MYZAP, NBEAL1, CDHR3, AKT2, CAND2, CEP89, ANGPTL7, ZAP70, CYB5R2, INS, NOD2, CTU2, MTMR8, F5, ADAMTS7, CDCA2, NBPF12, GAPVD1, TMEM87B, LOXL1, PALB2, STAB2, WFS1, NCF2, ZNF800, GREB1, AGAP5, MYH14, PLCD1, TERT, DAGLB, IFIH1, TGM3, OR4A47, SCN5A, SBNO1, JAK2, MYH7B, RNF43, THBS3, UQCC1, TRIOBP, SMARCC2, ABCG8, ELN, C17orf58, GSDMB, PLTP, PPIP5K2, SCN4A, CEP131, SBF2, ATM, XPA, NEK10, APOB, IL23R, IL13, LAG3, TYK2, ALDH16A1, CCDC170, ZC3HC1, SRPX, F2, TRAF3IP2, FGF5, MYL10, HNF1A, CASP7, OTOGL, SYN2, PCCB, OR4C6, NBPF26, PPP1R26, DBH, ABCG2, SERPINB7, TMEM170A, AIRE, SMG6, CERKL, HHIPL1, TNFRSF13B, PCSK9, KRT5, TTC22, MFGE8, SYNPO2L, IL33R, FAM177B, MARCHF8, COLGALT2, SERPINF2, PRKCSH, MAP2K3, IL4R, CDH23, LRRK1, FLG, GPC1, WNT10A, RFX6, RPL3L, MYOC, NTMT2

Column: 41586_2022_5473_MOESM4_ESM.xlsx-Supplementary_Table_11-Unnamed_9
Caption: Anatomical Chemical Therapeutic (ACT)) from one or more nationwide health registers (Extended Data Fig. **1**)  Supplementary Tables 1–12 and table legends
Genes (51): DBH, CD63, SERPINB7, REXO2, HHIPL1, CASP7, RNF43, CLCN1, LRRK1, TNFAIP3, ZAP70, KIAA0586, ANO7, CTRC, CNGB1, CHEK2, AIRE, SPDL1, OCA2, MEPE, STAB2, IL4R, TM6SF2, TERT, SCN5A, SMARCC2, PPP1R26, TMEM119, MFGE8, HOXB13, MYH14, GJD3, TG, SYNPO2L, THBS3, CEP131, AKT2, RPL3L, NBEAL1, RFX6, LAG3, ALDH16A1, PCSK9, PLTP, COLGALT2, MYZAP, ANGPTL7, SLC35H1, TNFRSF13B, ZNF800, TUBA1C

Column: 41586_2022_5473_MOESM4_ESM.xlsx-Supplementary_Table_12-Supplementary_Table_12_Selected_examples_of_new_discoveries_and_biological_knowledge_gained
Caption: Anatomical Chemical Therapeutic (ACT)) from one or more nationwide health registers (Extended Data Fig. **1**)  Supplementary Tables 1–12 and table legends
Genes (17): TUBA1C, PPP1R26, MEPE, HHIPL1, SPDL1, IL4R, ZAP70, MFGE8, STAB2, LAG3, TMEM119, NBEAL1, APOF, RFX6, COLGALT2, PLTP, THBS3
